Paper: PMC6713639
Gene lists read by software from the paper's tables and supplementary files (Rummagene). Names were converted to human gene symbols, whatever the organism studied; row order is not kept.

Column: cbm-16-2-211.nxml--Apoptosis
Caption: **Supplementary Table S2**  MiRNA and mRNA associations by pathwayTGFBR1MYCPDGFRAMAP4K1, MEF2C, PDGFRA, PRKCB, RAC2, RASGRP2, RASGRP3HSPA8, MYCDUSP4IL1R1, MEF2C, PDGFRBMEF2CPDGFRB, TGFBR1PDGFRBMEF2C, PDGFRA, PRKCBHSPA8, RAC2IL1R1, PDGFRB, TGFBR1HSPA8RASGRP3
Genes (9): BCL2, BCL2L1, BIRC5, CASP7, CSF2RB, CTSK, CTSS, TNFRSF10B, TUBA1B

Column: cbm-16-2-211.nxml--JAK_STAT
Genes (6): BCL2, CSF2RB, IL10RA, IL6R, LIFR, PTPN11

Column: cbm-16-2-211.nxml--MAPK
Genes (8): DUSP4, HSPA8, MEF2C, MYC, PDGFRA, PDGFRB, RASGRP3, TGFBR1

Column: cbm-16-2-211.nxml--NFKB
Genes (8): BTK, CCL13, PLAU, PLCG1, PLCG2, PRKCB, TNFRSF11A, TRAF5

Column: cbm-16-2-211.nxml--PI3K_AKT
Genes (6): BRCA1, CREB3L1, ITGAV, PDGFRA, PHLPP2, YWHAB
